Gene lists read by software from the paper's tables and supplementary files (Rummagene). Names were converted to human gene symbols, whatever the organism studied; row order is not kept.

Genes (16): ACTB, CFAP74, CHLSN, CLSTN3, FOXC1, GATA4, GMDS, GSC, HOXA5, LTBP4, MLC1, SDK1, SEMA5A, SIX2, SLC22A23, TNNT3
Column: 12864_2021_Article_8123.nxml--Gene
Caption: Lists of DEGs with FDR ≤0.05 were compiled and submitted to DAVID v6.8 [**2**]  Common genes identified from different conditionTNNT3SIX2SDK1C7orf50ACTBCLSTN3MLC1LTBP4CFAP74SLC22A23FOXC1GMDSGSCGATA4SEMA5AHOXA5

Genes (723): ABCA9, ABCB5, ABCC9, ABCD2, ABHD8, ABI3BP, ACE, ACER3, ACKR2, ACKR3, ACVR1C, ADAM12, ADAM19, ADAM22, ADAMTS12, ADAMTS17, ADAMTS18, ADAMTS19, ADAMTS2, ADAMTS20, ADAMTS5, ADAMTS9, ADAMTSL3, ADCY2, ADCYAP1R1, ADD3, ADGRA2, ADGRB3, ADGRD1, ADGRF4, ADGRF5, ADIPOQ, AHCYL2, AJAP1, AK1, AK5, AKAP12, ALDH1L2, ALOX5, AMOTL1, ANGPTL1, ANKRD33B, ANO3, ANO4, ANO6, ANTXR1, ANXA1, ANXA2, ANXA5, AP1AR, APC2, APCDD1, APOD, APP, ARHGAP18, ARHGAP22, ARHGAP31, ARHGEF4, ARK2C, ARMH4, ARPP21, ASB5, ASPH, ASTN1, ATCAY, ATP1A2, ATP2B4, ATP6V0A4, ATP9A, AXDND1, AZIN2, B4GALT4, BCAM, BEND6, BICD1, BMAL2, BMP5, BMPER, BNC2, BOC, BPI, BRINP2, BTNL2, C12orf56, C1QL3, C1QTNF2, C1QTNF6, C1QTNF7, C1orf146, C3orf70, CA3, CACHD1, CACNA2D3, CALCRL, CAP2, CAPZA2, CATSPERD, CAV1, CAV2, CCDC146, CCDC68, CCDC69, CCDC8, CCDC80, CCDC83, CCNG1, CCSER1, CD109, CD34, CD36, CDH11, CDH13, CDH17, CDH18, CDH8, CDHR3, CEACAM16, CENPP, CEP126, CEP85L, CFAP161, CFAP46, CHD5, CHL1, CHODL, CHSY3, CILP, CLEC12B, CLEC1A, CLIC5, CLMP, CLSTN3, CNR1, CNTN3, COL11A1, COL12A1, COL14A1, COL15A1, COL1A2, COL21A1, COL25A1, COL27A1, COL28A1, COL3A1, COL4A2, COL5A2, COL5A3, COL6A6, COL8A1, COL9A1, COLEC12, COLGALT2, CORO2B, CPE, CPEB1, CPNE5, CREB5, CRIM1, CRISPLD1, CRTAC1, CRTAP, CRYBG3, CTBS, CTHRC1, CUBN, CYBRD1, CYP19A1, CYP2S1, CYP46A1, CYP4F22, CYRIA, CYSLTR2, CYTH3, DACH1, DACT2, DBN1, DCC, DCHS2, DCLK1, DCN, DDR2, DEPDC1B, DGKB, DHRS7, DISC1, DKK2, DLC1, DLL3, DNER, DNM1, DOCK9, DOK5, DPP6, DPT, DPYSL2, DPYSL3, DRAM1, DRD3, DTNA, DTX1, DYNLT5, DZIP1L, EBF1, EBF2, EBF3, EDIL3, EEPD1, EFEMP1, EFNA5, EGFLAM, EHD2, ELAPOR2, ELOVL6, EMCN, EMILIN2, EML1, EML6, EMP3, ENDOU, ENOX1, ENPEP, ENTREP2, EPB41L3, EPDR1, EPHA3, EPHA4, EPHB1, EPHB2, EPS8, EPYC, ERBB4, ERC2, ERG, ERICH4, ESRRG, ESYT1, ESYT3, EVA1C, EYA1, EYA2, EYA4, FABP5, FAM111A, FAM13C, FAM43B, FAM78B, FAP, FAR2, FAT1, FBLIM1, FBLN2, FBLN7, FBN1, FBN2, FBXL7, FBXO24, FGF10, FGF12, FGF2, FGFR1, FHOD3, FILIP1, FKBP10, FLT1, FMN1, FMNL2, FMO2, FRMD6, FRY, FSTL1, FSTL5, GABRR2, GALNT13, GALNT16, GALNT17, GALNTL5, GAS7, GASK1B, GCG, GCNT3, GEM, GFRAL, GJC1, GK5, GLI3, GLT8D2, GNAI1, GNB4, GPC6, GPR158, GPR161, GPR176, GPR180, GPR45, GPR63, GPR85, GPRC5A, GPRC5B, GPX7, GPX8, GRID1, GRIFIN, GRIK2, GRIK3, GRIN3A, GSC2, GSDME, GSG1, GUCY1B1, GULP1, GXYLT2, GYPC, HCAR1, HDAC9, HDGFL3, HECW1, HEPACAM, HIP1, HMGCLL1, HPGDS, HPSE2, HRH1, HS3ST5, HSBP1L1, HSD17B12, HSPA12A, HSPA12B, HSPG2, HTRA1, IGF1, IGFBP5, IGFBP7, IKZF4, IL17D, IL17RD, IL2RA, IL34, INPP5F, INSC, INSYN1, INTS2, IQGAP2, IRAK1BP1, ITGBL1, ITIH5, ITPR2, JAM2, JAZF1, JCAD, JDP2, KCNB1, KCND3, KCNE4, KCNJ3, KCNK13, KCNK2, KCNS1, KCTD12, KCTD16, KCTD9, KERA, KIAA1328, KIAA1549, KIF17, KITLG, KLF6, KLHL1, KLHL29, KLHL31, KLHL38, KY, LAMA4, LAMB1, LAMC1, LAMC2, LAMC3, LCA5, LDAF1, LGALS3, LHFPL2, LHFPL3, LINGO1, LIPE, LMCD1, LMNA, LMNTD1, LMOD2, LMX1B, LNPEP, LNX1, LOXL2, LPAR1, LPIN1, LRFN5, LRIG3, LRP1B, LRRC10B, LRRC49, LRRC66, LRRC7, LSAMP, LUM, LVRN, LZTS1, MAP1B, MAP2, MAP3K5, MAP6, MAPK10, MARK1, MATN2, MCAM, MCC, MCF2L2, MCTP1, MCTP2, MDFIC, MDH1, ME1, MEF2C, MEIOB, MEOX2, MFAP5, MGAT3, MINAR2, MKX, MLLT1, MLLT3, MMD, MMP2, MMP27, MNDA, MOGAT2, MPPED1, MRAS, MRC2, MRPL4, MSRB3, MTHFD2, MYCT1, MYO1C, MYO1H, MYO7B, MYOF, MYOZ2, MYRFL, NALCN, NAV1, NCAM1, NCAM2, NDNF, NEGR1, NEK10, NEURL1, NEXN, NFATC2, NIBAN1, NIBAN2, NKAIN2, NLGN1, NOS3, NOX4, NPAS3, NRP1, NTM, NTN4, NTRK2, NTRK3, NWD1, NXPH2, OLFML2B, OPCML, OPRD1, OR6N2, OSR1, OSR2, OTUD7A, OXCT1, P2RX2, P4HA3, PACC1, PALD1, PAM, PAPPA, PC, PCDH7, PCDH9, PDE1A, PDE6A, PDGFD, PDGFRL, PDK4, PDLIM7, PDZRN3, PEAK1, PEBP4, PECAM1, PEX5L, PFKFB3, PFKFB4, PFKP, PGM5, PHACTR3, PIEZO2, PIP4P2, PIWIL4, PKIA, PKIB, PLAC9, PLAGL1, PLCB4, PLCD1, PLCL1, PLD5, PLEKHH2, PLPPR4, PLXDC1, PLXDC2, POGLUT3, POSTN, PPARG, PPP1R1B, PRDM5, PREX2, PRICKLE2, PRKAR2B, PRKD1, PRMT8, PRRX1, PRRX2, PRSS12, PRTFDC1, PTGER3, PTGIS, PTPN13, PTPN4, PTPRS, QPCT, RAB36, RAB38, RALGAPA1, RASGRF2, RBMS3, RCAN1, RCAN2, RFTN2, RFX2, RGCC, RGMB, RGS22, RGS3, RGS5, RGS6, RHOJ, RNF150, RNF180, ROR2, RPIA, RSPO3, RUNDC3B, RXFP2, RXRG, RYR2, S1PR1, SCG3, SCN7A, SCRG1, SCYL1, SDCCAG8, SDK1, SELP, SEMA3A, SEMA3C, SEMA3E, SEMA5A, SEPTIN14, SESN1, SFRP1, SFRP2, SGCD, SGCE, SH3BP5, SH3GL2, SH3GL3, SH3PXD2A, SH3RF2, SH3RF3, SHCBP1L, SHISA2, SI, SIK2, SLC12A2, SLC16A10, SLC16A7, SLC1A3, SLC22A15, SLC22A17, SLC22A3, SLC25A24, SLC27A3, SLC27A6, SLC2A12, SLC2A4, SLC35F1, SLC35F2, SLC6A15, SLC6A4, SLC6A6, SLIT3, SMAD9, SMARCD3, SNAI2, SNCAIP, SNPH, SNRK, SOBP, SORL1, SOX7, SOX8, SPAG11B, SPATA18, SPATA6, SPOCK1, SPON1, SPRY1, SPRY2, SPSB1, SPSB4, SRD5A2, SSC5D, SSPN, ST6GALNAC3, STARD6, STK32A, STK33, STK39, SULT1B1, SVEP1, SYN2, SYNPO2, SYNPR, SYT1, TACC2, TACR1, TAFA4, TANC2, TBC1D19, TBC1D9, TBX5, TCF4, TESMIN, TEX26, TFCP2L1, TFPI, TGFB2, TGFBR1, TGFBR3, THBS4, THEM5, THSD1, THSD7B, TINAGL1, TLL1, TLN2, TMEM100, TMEM117, TMEM150C, TMEM182, TMEM215, TMEM247, TMEM266, TMEM45A, TMEM65, TMPRSS15, TNC, TNFAIP6, TNFSF15, TNFSF9, TNN, TNR, TNS1, TPRG1, TRIP10, TRPC3, TRPV3, TSHR, TSPAN18, TTC29, TTC39A, TTLL7, TXLNB, TXNIP, TYR, UGGT2, UNC79, USP43, USP53, UTRN, VAT1L, VCAN, VCL, VIPR2, VIT, VSTM4, VWF, WDR93, WNT5B, WNT8B, XKR4, XYLT1, YWHAZ, ZC2HC1B, ZDHHC1, ZEB1, ZNF366, ZNF385D, ZNF423, ZNF462, ZNF488, ZNF521, ZNF536, ZP2, ZPBP
Column: 12864_2021_8123_MOESM4_ESM.xlsx-hyper_up_backfat-Gene_name
Caption: (792 genes) and downregulated (1032 genes) in liver, for a total of 3183 genes (**Additional file: File S2**)  File S2. Differentially methylated as well as expressed gene list for backfat and liver

Genes (622): A1CF, A2M, AADAC, ABAT, ABCA4, ABCB11, ABCC2, ABCC3, ABCC8, ABCG5, ABHD17C, ABTB2, ACMSD, ACOXL, ACSL5, ACTB, ACVR1B, ADAD1, ADGRG7, ADH1C, ADH4, ADK, ADRA1A, AGMO, AGXT, AGXT2, AHSG, AICDA, AKR1C2, AKR1D1, AKR1E2, ALB, ALDH2, ALDOB, AMPD3, ANKDD1B, ANKFN1, ANKH, ANKRD31, ANKS4B, ANO1, ANPEP, APCS, APOA2, AQP8, AQP9, ARG1, ARHGEF10L, ARHGEF5, ARMC3, ARMH1, ASGR2, ASS1, ATP1B1, ATP2B2, ATP6V0D2, ATP6V1B1, AUTS2, BACH2, BAIAP2L1, BBOF1, BBOX1, BCL11A, BCO1, BCO2, BDH1, BEGAIN, BMAL1, BTD, C11orf52, C1QL4, C1RL, C2, C3, C4orf17, C5, C6, C6orf132, C7, C8A, C8B, C9, CACNA1D, CALHM6, CAMK1D, CAMSAP3, CARD11, CBLC, CCDC152, CCDC158, CCDC190, CCDC196, CCDC198, CCDC85C, CCNJL, CD177, CDCP1, CDH2, CDH7, CDHR2, CDO1, CDX2, CELF4, CELSR1, CERS4, CFAP221, CFAP299, CFAP43, CFAP58, CFAP61, CFAP74, CFTR, CGNL1, CHKA, CHLSN, CHMP4C, CHRNA9, CIMIP4, CKMT2, CLDN10, CLDN3, CLGN, CLIC6, CMKLR2, CNTNAP5, COA7, COL18A1, COL6A5, COMT, CORIN, CPA1, CPA4, CPS1, CRACDL, CREB3L3, CRHBP, CRHR2, CRP, CRYBG2, CRYM, CTNNA3, CTNND2, CTTNBP2, CUX2, CXADR, CXXC4, CYP1A2, CYP27A1, CYP7A1, CYP7B1, DAB1, DAB2, DCDC2, DCPS, DDAH1, DDC, DECR2, DENND11, DHCR24, DIO2, DLG2, DLGAP1, DLGAP2, DMGDH, DNAH7, DNAH9, DNAI1, DNAJC12, DNAJC22, DNAJC3, DOK7, DPF3, DPP4, DPYS, DSC2, DSG2, EAF2, EGLN3, EHHADH, ELF3, ELMO3, ELOVL2, ENPP6, ENTPD5, ENTREP1, EPB41L4B, EPCAM, EPHX1, EPS8L2, EREG, ERN2, ESRP1, ETNPPL, EXD1, EXPH5, F11, F12, FADS2, FAM110C, FAM135B, FAM180A, FAM20A, FAM81A, FBP1, FBXO39, FBXO9, FDX1, FETUB, FGB, FGF21, FGL1, FHL2, FLT3, FN1, FOXA2, FREM1, FRK, FURIN, FYB2, GABRB2, GAD2, GAL3ST1, GALNTL6, GALR3, GARIN2, GARNL3, GAS2, GBA3, GCK, GCKR, GHSR, GLP2R, GLYCTK, GMDS, GNE, GPAM, GPLD1, GPR15, GPR39, GPT2, GRAMD1C, GRB14, GRB7, GREB1L, GRHL2, GSTA4, GUSB, HAO1, HAO2, HERC5, HGD, HHIP, HHLA2, HNF1B, HNF4G, HOMER1, HPGD, HPN, HPSE, HSD11B1, HSD17B11, HSD17B2, HSD17B6, HTATIP2, HYAL4, IDO2, IFI35, IFI6, IFNLR1, IGSF11, IHH, IL22RA1, IL23R, IL26, IL31RA, IL6R, IL7, ILDR2, IP6K3, IQGAP2, ITGA9, ITIH2, IYD, KBTBD6, KCNB2, KCNH8, KCNIP3, KCNJ16, KCNK3, KCNMA1, KCNN2, KCNQ1, KCNQ3, KCNQ5, KIAA0319, KIF26B, KLHDC8A, KLKB1, KMO, KRT18, KSR2, KYNU, LEPR, LGALS3BP, LGR5, LGSN, LMO7, LPAR5, LPIN2, LPO, LSMEM2, LY75, LYPD6B, MAB21L3, MAN1C1, MAP3K13, MAP3K21, MAP3K9, MAP7, MAPT, MARCO, MARVELD3, MASP1, MASP2, MB21D2, MBP, MCOLN2, MDGA2, MFSD2A, MGAM, MGAM2, MGMT, MGST2, MICAL2, MLC1, MMP7, MNX1, MOCOS, MOXD1, MPP4, MPZL2, MSMO1, MT3, MTHFD1, MTHFD2L, MTMR7, MTSS1, MTTP, MUC13, MVK, MYH15, MYL4, MYO5C, MYOM3, NAAA, NADK2, NADSYN1, NALF1, NAV2, NCMAP, NECTIN3, NEDD4L, NEK6, NELL2, NFASC, NGEF, NLN, NMT2, NOBOX, NOS1AP, NPC1L1, NPFFR2, NPNT, NR1H3, NR1H4, NR1I2, NR5A2, NRG1, NRG2, NRG3, NT5DC3, NUGGC, NUP210, NUPR1, OAS2, OIT3, OLR1, ONECUT1, ONECUT2, OR10P1, PAH, PAK6, PANK1, PAQR5, PARD6B, PAX6, PCK1, PCSK1, PCSK6, PDE3B, PERP, PEX11G, PGCKA1, PGPEP1, PHF21B, PIK3AP1, PIK3C2G, PIRT, PKHD1, PKLR, PKP2, PLA2G12B, PLCXD3, PLG, PLPP4, PLS1, PLSCR5, PLXNA4, PNLIP, PNOC, POLK, PON1, POU2AF3, POU6F2, PPARA, PPARGC1A, PPFIBP2, PPP1R14D, PREB, PRKCZ, PRLR, PROX1, PRRT1B, PSD2, PSD3, PTCRA, PTPN3, PYGO1, QSOX1, RAB17, RAMP1, RANBP3L, RARRES2, RASGEF1B, RASSF5, RASSF6, RBBP8NL, RBM47, RBP2, RCL1, RELN, REPIN1, RGS14, RIMBP2, RIMS2, RIMS3, RND1, RNF144B, RORA, RORC, ROS1, RSPO2, SAAL1, SACK1F, SACK1G, SALL1, SAMD10, SCEL, SCGB1A1, SCGN, SCLY, SCN8A, SCRN1, SCTR, SDC2, SDSL, SEC16B, SEPSECS, SERPINA11, SERPINA6, SESN2, SEZ6, SFT2D2, SGPP2, SGTB, SHANK2, SHH, SIDT1, SIGLEC1, SLC10A1, SLC13A1, SLC15A2, SLC17A1, SLC17A2, SLC17A4, SLC19A3, SLC1A1, SLC1A2, SLC22A1, SLC22A23, SLC24A1, SLC25A13, SLC25A21, SLC25A25, SLC25A27, SLC25A42, SLC25A47, SLC25A48, SLC26A8, SLC27A2, SLC28A3, SLC35D4, SLC35G1, SLC38A4, SLC39A11, SLC39A14, SLC44A3, SLC45A2, SLC45A4, SLC5A1, SLC5A12, SLC6A11, SLC6A20, SLC7A11, SLC7A2, SLC7A9, SLC9B1, SLCO1A2, SLCO2B1, SMPDL3B, SOAT2, SORBS2, SORD, SP5, SPTLC3, ST6GAL1, ST8SIA1, ST8SIA3, STK32B, STOX1, STPG1, SUCNR1, SUGCT, SULT1A3, SULT2A1, SV2C, SVOP, SYT16, SYTL3, TAC3, TAFA2, TAFA5, TARS3, TBX19, TDO2, TDRD1, TECTA, TFRC, TG, TGFA, THNSL1, TIGD4, TINAG, TJP3, TLE1, TLR3, TM4SF20, TM4SF4, TMEM132C, TMEM170B, TMEM174, TMEM63C, TMEM72, TMEM9, TMPRSS11A, TMPRSS11E, TNFRSF19, TNFRSF9, TNNT3, TOM1L1, TOX3, TP63, TPK1, TRHDE, TRIM26, TRIM40, TRIM9, TRMT9B, TRPM2, TRPM3, TRPM8, TSKU, TSPEAR, TTC39B, TTC6, TTLL8, TTR, TTYH2, TUFT1, UGDH, UGT8, UNC5CL, UNC5D, UNC80, UPB1, UROC1, USP2, VIL1, VNN1, VSNL1, VWA3B, WDR17, WDR43, WDR72, WWC1, XDH, ZBTB37, ZDHHC14, ZNF385B, ZNF618, ZNF804B, ZNRF3
Column: 12864_2021_8123_MOESM4_ESM.xlsx-hyper_down_backfat-Gene_name
Caption: (792 genes) and downregulated (1032 genes) in liver, for a total of 3183 genes (**Additional file: File S2**)  File S2. Differentially methylated as well as expressed gene list for backfat and liver

Genes (782): A1CF, A2M, AADAC, ABAT, ABCA4, ABCB11, ABCC2, ABCC8, ABCG5, ABCG8, ABHD17C, ABHD2, ABTB2, ACADSB, ACMSD, ACOD1, ACOT12, ACOX2, ACOXL, ACSL5, ACSM3, ACSM4, ACVR1B, ADAD1, ADCY8, ADCYAP1, ADGRA1, ADGRE3, ADGRG7, ADH1C, ADH4, ADK, ADRA1A, ADTRP, AFF4, AFMID, AGMAT, AGMO, AGXT, AGXT2, AHSG, AICDA, AKR1C2, AKR1D1, AKR1E2, ALAS1, ALB, ALDH1A1, ALDH2, ALDH5A1, ALPL, ALS2, AMBP, AMDHD1, ANKDD1B, ANKFN1, ANKH, ANKRD31, ANKS4B, ANO1, ANXA13, AOC1, AP1M2, APOA2, APOA4, APOE, APOF, APOH, AQP8, AQP9, AREL1, ARHGEF10L, ARHGEF5, ARMC3, ARMH1, ARSG, ASB13, ASB15, ASGR2, ATF5, ATP1B1, ATP2B2, ATP6V0D2, ATP6V1B1, ATP6V1G3, AUTS2, BACE1, BACH2, BAIAP2L1, BBOF1, BBOX1, BCL11A, BDH1, BMAL1, BMP10, BNIP5, BRI3BP, BRSK1, BTD, C1RL, C2orf72, C3, C3orf85, C4BPB, C4orf17, C5, C6, C6orf132, C6orf52, C7, C8A, C8B, C9, CABYR, CACNA1D, CALHM6, CAMK1D, CARD11, CARD19, CAT, CBLC, CCDC152, CCDC158, CCDC196, CCL16, CCNJL, CD4, CDH1, CDH2, CDH7, CDHR2, CDO1, CDX2, CELF4, CELSR1, CEMIP, CERS4, CFAP221, CFAP299, CFAP43, CFAP58, CFAP61, CFAP74, CFAP99, CFTR, CGNL1, CHKA, CHMP4C, CHRDL2, CHRNA2, CHRNA9, CIMAP2, CIMIP4, CLDN1, CLDN10, CLDN3, CLGN, CLIC6, CMBL, CMKLR2, CNGA3, CNKSR1, CNTNAP5, COA7, COL18A1, COL6A5, COLEC10, COMT, CORIN, CP, CPA1, CPA4, CPB1, CPB2, CPN1, CPS1, CRACDL, CRHBP, CRHR2, CRP, CRYBA4, CRYZ, CTH, CTNNA3, CTNND2, CTTNBP2, CUX2, CWH43, CXCL11, CXXC4, CYB5A, CYP27A1, CYP2E1, CYP4F8, CYP7A1, CYP7B1, CYTL1, DAB1, DAB2, DAO, DCDC2, DCPS, DDAH1, DDC, DEFB115, DENND11, DHCR24, DIO1, DIO2, DISP3, DLG2, DLGAP1, DLGAP2, DMGDH, DNAH1, DNAH7, DNAH9, DNAI1, DNAJC12, DNAJC3, DOK6, DPF3, DPP3, DPP4, DPYS, DSC2, DSG2, DSP, EAF2, EGLN3, EHD1, EHD3, EHF, EHHADH, ELF3, ELOVL2, ELP4, ENPP6, ENTPD5, ENTREP1, EPB41L4B, EPHA1, EPHX1, EPS8L3, EREG, ERN2, ESRP1, ETNPPL, EVA1A, EXPH5, F11, F2, F7, FABP1, FADS2, FAM135B, FAM163B, FAM20A, FAM221A, FAM240B, FAM3B, FAM81A, FBP1, FBXO15, FBXO31, FBXO39, FCRL3, FCRL4, FCRL6, FDFT1, FDX1, FER, FETUB, FGA, FGB, FGF23, FGFBP3, FGG, FGL1, FHAD1, FHL2, FLT3, FMO1, FMO5, FN1, FOXA3, FOXD1, FOXS1, FREM1, FRK, FYB2, FZD5, G6PC1, GABRB2, GAD2, GALM, GALNTL6, GALP, GALR3, GARIN2, GARNL3, GAS2, GATA6, GBA3, GCK, GCKR, GCLC, GGH, GHSR, GLUD1, GLYCTK, GMDS, GNE, GP2, GPAM, GPLD1, GPR15, GPR156, GPR39, GPRIN1, GPT2, GRAMD1C, GRB14, GRB7, GREB1L, GRHL2, GRIA1, GSTA4, GSTK1, GSTO1, GSTT4, GUCA1A, GUSB, GYS2, HABP2, HAO1, HAO2, HAPLN4, HAVCR2, HDAC11, HGD, HHIP, HKDC1, HMGCR, HMGCS1, HMGCS2, HNF1A, HNF1B, HNF4G, HOMER1, HORMAD2, HPD, HPGD, HPSE, HPX, HSD11B1, HSD17B11, HSD17B2, HSD17B6, HTATIP2, HYAL4, HYOU1, IDO2, IFNLR1, IGF2BP1, IGFBP1, IGSF11, IL21, IL22RA1, IL23R, IL26, IL31RA, IL6R, IL7, ILDR2, INAVA, INHBA, INHBC, IQGAP2, IQSEC3, IQUB, ITGA9, ITIH1, ITIH2, KBTBD6, KCNB2, KCNH8, KCNJ16, KCNJ5, KCNK1, KCNMA1, KCNN2, KCNQ1, KCNQ3, KCNQ5, KCNS3, KIAA0319, KIF26B, KISS1, KLHDC7A, KLHL3, KLK7, KLKB1, KMO, KRT8, KSR2, KYNU, LAX1, LECT2, LEMD1, LEPR, LGMN, LGR5, LGSN, LHX2, LIPC, LMO7, LPIN2, LPO, LRAT, LRATD1, LY75, LYPD6B, MAB21L3, MAP3K13, MAP3K21, MAP3K9, MAP7, MAPT, MARVELD3, MASP1, MAT1A, MB21D2, MBP, MCOLN2, MDGA2, MEF2C, MFSD2A, MGAM, MGAM2, MGMT, MGST2, MICAL2, MOCOS, MOCS1, MOXD1, MROH2B, MSMO1, MT3, MTHFD1, MTHFD2L, MTMR7, MTSS1, MTTP, MX1, MYH15, MYH8, MYO5C, MYOD1, NAAA, NADK2, NALF1, NAV2, NCR1, NDRG2, NECTIN1, NECTIN3, NEDD4L, NELL2, NFAM1, NFASC, NGEF, NLN, NMT2, NNMT, NOS1AP, NPFFR2, NPNT, NQO2, NR1H4, NR1I2, NR5A2, NRG1, NRG3, NUDT12, NUGGC, OASL, OIT3, OTOG, P2RY2, P2RY6, PADI4, PAH, PALM3, PANK1, PAQR5, PAQR7, PARP9, PAX2, PAX5, PAX9, PBLD, PCK1, PCK2, PCSK1, PCSK6, PDIA4, PDZK1, PECR, PERP, PGCKA1, PHF21B, PIK3AP1, PIK3C2G, PIRT, PKHD1, PKLR, PKP2, PLA2G12B, PLA2G1B, PLCXD3, PLG, PLPP4, PLS1, PLSCR5, PLXNA4, PNLIPRP1, POLD1, POLK, PON1, POU2AF1, POU2AF3, POU6F2, PPARA, PPARGC1A, PPFIBP2, PPM1L, PREB, PRLR, PROX1, PRRG4, PRRT1B, PSD2, PSD3, PSEN2, PTP4A1, PTPN3, PYGO1, QSOX1, QTGAL, RAB17, RAMP1, RANBP3L, RASGEF1B, RASSF5, RASSF6, RBM47, RBP2, RBP4, RCL1, RDH16, RELN, RGS9BP, RHBG, RHEX, RHOD, RHPN2, RIBC2, RIMBP2, RIMKLA, RIMS2, RIMS3, RMDN2, RND1, RNF144B, RORA, ROS1, RSPO2, SACK1B, SACK1F, SACK1G, SALL1, SAR1B, SCEL, SCGN, SCLY, SCN8A, SCNN1B, SCNN1G, SCRN1, SCTR, SDC1, SDC2, SDR42E1, SEC16B, SELENOI, SEPSECS, SERPINA6, SERPINB6, SERPINC1, SFT2D2, SGPP2, SHANK2, SHISA7, SIDT1, SIGLEC1, SLAMF8, SLC10A1, SLC13A1, SLC13A5, SLC15A2, SLC16A12, SLC17A1, SLC17A4, SLC17A9, SLC19A3, SLC1A1, SLC1A2, SLC22A1, SLC22A23, SLC24A1, SLC25A13, SLC25A15, SLC25A21, SLC25A25, SLC25A27, SLC25A4, SLC25A45, SLC25A47, SLC25A48, SLC26A8, SLC27A2, SLC28A3, SLC2A2, SLC35D1, SLC35D4, SLC38A4, SLC39A11, SLC39A14, SLC44A3, SLC45A2, SLC45A4, SLC51A, SLC51B, SLC5A1, SLC5A12, SLC6A11, SLC6A20, SLC7A11, SLC7A2, SLC7A9, SLC9B1, SLC9C2, SLCO1A2, SMLR1, SMPD3, SORBS2, SORD, SOWAHB, SOX9, SP5, SPAM1, SPTLC3, SQLE, SSMEM1, ST3GAL1, ST6GAL1, ST6GALNAC1, ST8SIA1, ST8SIA5, STARD4, STEAP4, STK32B, STOX1, STPG1, SUCNR1, SUGCT, SULT2A1, SV2C, SVOP, SYNDIG1, SYSRN, SYT16, SYT2, SYT3, SYTL3, TAFA2, TAFA5, TARS3, TAS1R2, TAT, TBX20, TCF21, TCP11L1, TDO2, TDRD1, TECTA, TENT2, TF, TFF2, TFF3, TFRC, TGFA, THNSL1, TICAM1, TIGD4, TIMD4, TINAG, TLCD4, TLE1, TLR3, TM4SF20, TM4SF4, TMC4, TMEM132C, TMEM140, TMEM171, TMEM174, TMEM45B, TMEM51, TMEM52B, TMEM63C, TMEM9, TMEM98, TMPRSS11A, TMPRSS11B, TMPRSS11D, TMPRSS11E, TMPRSS11F, TMPRSS6, TNFRSF19, TNFRSF9, TNFSF11, TNNT3, TOX3, TP63, TPK1, TRHDE, TRIM26, TRIM40, TRIM9, TRPA1, TRPM2, TRPM3, TSPEAR, TST, TTBK1, TTC39B, TTC39C, TTC6, TTLL8, TTR, TUBB4A, TUFT1, UGDH, UGT8, UNC5D, UNC80, UPB1, UPP2, UROC1, USH1C, VNN1, VPREB1, VSNL1, VTCN1, VTN, VWA3B, WDR17, WDR72, WWC1, XDH, XKR9, ZBBX, ZBTB37, ZDHHC14, ZFP42, ZNF385B, ZNF444, ZNF618, ZNF804B, ZNRF3
Column: 12864_2021_8123_MOESM4_ESM.xlsx-hyper_up_liver-Gene_name
Caption: (792 genes) and downregulated (1032 genes) in liver, for a total of 3183 genes (**Additional file: File S2**)  File S2. Differentially methylated as well as expressed gene list for backfat and liver

Genes (1020): A2ML1, AARD, ABCB5, ABCB9, ABCC9, ABCD2, ABI3BP, ACE, ACER1, ACER2, ACER3, ACVR1C, ADAD2, ADAM12, ADAM19, ADAM2, ADAM22, ADAMTS12, ADAMTS17, ADAMTS18, ADAMTS19, ADAMTS2, ADAMTS20, ADAMTS5, ADAMTS9, ADAMTSL3, ADCY1, ADCY2, ADCYAP1R1, ADD3, ADGRA2, ADGRB2, ADGRB3, ADGRD1, ADGRF4, ADGRF5, ADGRG1, ADGRL3, ADGRL4, ADORA1, ADRA1D, ADRB1, AHCYL2, AJAP1, AK5, AKAP12, ALDH1L2, ALDH3B2, ALOX15B, ALOX5, AMOTL1, AMPH, ANGPTL5, ANKEF1, ANKRD33B, ANKS6, ANO3, ANO4, ANO6, ANTXR1, ANXA1, ANXA5, AP1AR, APOD, APOLD1, APP, AQP4, ARHGAP18, ARHGAP20, ARHGAP22, ARHGAP23, ARHGAP31, ARHGEF4, ARK2C, ARMH4, ARNT2, ARPP21, ASB5, ASPH, ASTN1, ATP1A2, ATP2B4, ATP6V0A4, ATP8B2, ATP9A, AVPR1A, AXDND1, AZIN2, B3GALNT1, B3GNT6, B4GALT4, BDKRB2, BEND4, BEND6, BEST1, BICD1, BMAL2, BMP5, BMPER, BNC2, BOC, BPI, BRINP2, BTNL2, BTNL9, C12orf56, C14orf39, C1QL3, C1QTNF2, C1QTNF6, C1QTNF7, C1orf146, C3orf70, C3orf80, C9orf152, CA3, CACHD1, CACNA2D3, CACNG7, CADM3, CALCRL, CALHM1, CAP2, CAPS2, CAPZA2, CATSPERD, CAV1, CAV2, CAVIN1, CAVIN2, CCDC112, CCDC146, CCDC3, CCDC62, CCDC68, CCDC80, CCDC83, CCDC85A, CCL26, CCR8, CCSER1, CD109, CD209, CD34, CD36, CDH11, CDH13, CDH17, CDH18, CDH19, CDH5, CDH8, CDHR1, CDHR3, CDX1, CEACAM16, CEACAM20, CENPP, CEP126, CEP85L, CFAP126, CFAP161, CFAP210, CFAP46, CHD5, CHGA, CHL1, CHODL, CHRNA1, CHST10, CHST12, CHST2, CHSY3, CIART, CILP, CIMAP1C, CLCA1, CLCA2, CLDN11, CLEC14A, CLEC2B, CLEC3B, CLIC5, CLMP, CLSTN2, CLSTN3, CLXN, CMTM5, CNR1, CNTN1, CNTN3, COL11A1, COL11A2, COL12A1, COL14A1, COL15A1, COL16A1, COL1A1, COL1A2, COL21A1, COL25A1, COL26A1, COL28A1, COL3A1, COL4A2, COL5A1, COL5A2, COL5A3, COL6A3, COL6A6, COL8A1, COL9A1, COLEC12, COLGALT2, CORO2B, CPE, CPEB1, CPNE5, CPXM1, CPZ, CRB1, CREB5, CRIM1, CRISPLD1, CRMP1, CRTAC1, CRTAP, CRYBG3, CTBS, CTHRC1, CUBN, CXCL14, CYBRD1, CYP19A1, CYP26B1, CYP2S1, CYP46A1, CYRIA, CYSLTR2, CYTH3, CYYR1, DACH1, DACT1, DACT2, DCC, DCHS1, DCHS2, DCLK1, DCLK3, DCN, DDR2, DEPDC1B, DGAT2, DGKB, DHRS7, DISC1, DKK2, DLC1, DLX2, DLX3, DMRT2, DNAAF9, DNAI2, DNAJA4, DNER, DOCK9, DOK5, DPEP2, DPP6, DPT, DPYSL2, DPYSL3, DRAM1, DRD1, DRD2, DRD3, DTNA, DUSP4, DYNLT5, DZIP1L, EBF1, EBF2, EBF3, ECRG4, EDIL3, EFEMP1, EFHD1, EFNA5, EFNB2, EGFLAM, EGR3, ELAPOR2, ELMOD3, ELN, ELOVL4, ELOVL6, EMCN, EML1, EML6, EMP1, EMX2, ENOX1, ENPEP, ENTREP2, EPB41L3, EPDR1, EPHA10, EPHA3, EPHA4, EPHB1, EPHB2, EPS8, EPYC, ERBB4, ERC2, ERG, ERMN, ESRRB, ESRRG, ESYT3, EVA1C, EVC, EVC2, EYA1, EYA2, EYA4, FABP4, FABP5, FABP9, FAM110B, FAM111A, FAM124B, FAM131B, FAM13C, FAM162B, FAM216B, FAM78B, FAP, FAR1, FAR2, FAT1, FAT2, FBLIM1, FBLN2, FBLN7, FBN1, FBN2, FBP2, FBXL7, FERMT1, FGD5, FGF10, FGF12, FGF2, FGFR1, FHL5, FHOD3, FILIP1, FLT1, FMN1, FMNL2, FMO2, FOS, FOSB, FOXC1, FRMD6, FRY, FSTL1, FSTL5, GABRG1, GABRR2, GALNT12, GALNT13, GALNT15, GALNT16, GALNT17, GALNT18, GALNTL5, GARIN1A, GARIN1B, GAS6, GAS7, GASK1B, GCG, GCNT3, GDAP1, GDF10, GDF11, GDNF, GEM, GFPT2, GFRA2, GFRAL, GIPR, GJA1, GJC1, GK5, GLB1, GLDN, GLI3, GLIPR2, GLRB, GLS, GLT8D2, GNAI1, GNB4, GPC6, GPR158, GPR161, GPR176, GPR180, GPR45, GPR63, GPR85, GPRC5B, GREB1, GREM1, GRHL1, GRIA2, GRIA4, GRID1, GRIK2, GRIK3, GRIN3A, GSC, GUCA1B, GUCY1B1, GULP1, GXYLT2, GYPC, HACD1, HAP1, HAPLN1, HAS1, HDAC9, HDGFL3, HECW1, HEPACAM, HES2, HIF3A, HIP1, HK2, HMGCLL1, HOOK2, HOXA3, HOXA5, HOXB7, HOXB8, HOXC4, HOXC6, HOXC8, HOXC9, HOXD1, HOXD10, HOXD3, HPGDS, HPSE2, HRH1, HS3ST5, HSD17B12, HSPA12A, HSPA12B, HTR3A, HTRA1, HTRA3, IGDCC4, IGF1, IGFBP7, IL17D, IL17RD, IL22RA2, IL2RA, IL34, IL36R, INPP5F, INSC, INSL3, INSYN1, IRAK1BP1, IRX3, IRX5, IRX6, ITGBL1, ITIH5, ITPR2, JAM2, JAZF1, JCAD, JDP2, KAZALD1, KCNB1, KCND3, KCNE4, KCNF1, KCNH3, KCNJ3, KCNK12, KCNK13, KCNK2, KCNMB4, KCNS2, KCP, KCTD12, KCTD16, KCTD19, KCTD9, KDR, KERA, KIAA1328, KIAA1549, KIAA1614, KIRREL1, KITLG, KLF14, KLF4, KLHL1, KLHL14, KLHL29, KLHL33, KLK6, KRT28, KY, LAMA4, LAMB1, LAMC1, LAMC2, LAMC3, LCA5, LEP, LHFPL2, LHFPL3, LHX8, LINGO1, LIPI, LMCD1, LMNTD1, LMX1A, LMX1B, LNPEP, LNX1, LONRF2, LOX, LOXL2, LPAR1, LPIN1, LPL, LRFN2, LRFN5, LRP1B, LRRC10B, LRRC15, LRRC36, LRRC38, LRRC49, LRRC4B, LRRC66, LRRC7, LRRK2, LRRN1, LSAMP, LTBP4, LUM, LURAP1, LVRN, LZTS1, MAFF, MAP1B, MAP2, MAP3K5, MAP6, MAP9, MAPK10, MARCHF10, MARK1, MATN2, MATN4, MCC, MCF2L2, MCTP1, MCTP2, MDFI, MDH1, ME1, MEDAG, MEF2C, MEIOB, MEOX1, MEOX2, MEX3B, MFAP5, MFNG, MGAT3, MGAT4C, MINAR2, MKX, MLLT3, MME, MMP27, MMP28, MNDA, MOGAT2, MPPED1, MRAS, MRC2, MREG, MS4A15, MSRB3, MSX2, MTHFD2, MYBPH, MYCT1, MYLIP, MYO1H, MYO7B, MYOF, MYRFL, N4BP3, NAALAD2, NALCN, NAV1, NCAM1, NCAM2, NCS1, NDNF, NDST4, NECAB1, NEFL, NEGR1, NEK10, NES, NEURL1, NEXN, NFATC2, NFATC4, NIBAN1, NIBAN2, NID2, NKAIN2, NKX3-2, NLGN1, NLRP12, NMRK2, NOS3, NOTCH3, NOVA2, NOX4, NOX5, NPAS3, NPHP1, NPR1, NR4A3, NRP1, NRSN1, NTM, NTMT2, NTN4, NTNG2, NTRK2, NTRK3, NTSR1, NWD1, NXPH2, OLFM3, OLFM4, OLFML2A, OLFML2B, OPCML, OPRL1, OR6K3, OR6N2, OSR1, OSR2, OTUD7A, OXCT1, P2RX2, P4HA3, PACC1, PALD1, PAM, PAPPA, PARD6G, PAX1, PC, PCDH17, PCDH7, PCDH9, PCDHGA4, PDE1A, PDE6A, PDGFD, PDGFRA, PDZRN3, PEAK1, PEBP4, PECAM1, PENK, PEX5L, PFKFB3, PFKP, PFN2, PGBD5, PGM5, PHACTR3, PI15, PIEZO2, PIP4P2, PIWIL4, PKD2L1, PKIB, PLA2G4E, PLAGL1, PLAT, PLCB4, PLCL1, PLD5, PLEKHG5, PLEKHH2, PLLP, PLPPR4, PLXDC2, PMP2, PMP22, POPDC3, POU2AF2, PPARG, PPP1R16B, PPP1R36, PPP1R42, PRDM5, PREX2, PRICKLE2, PRKAR2B, PRKD1, PRMT8, PRND, PRR5L, PRRX2, PRSS12, PRTFDC1, PSPH, PTGER3, PTGER4, PTGFR, PTGIS, PTHLH, PTPN13, PTPN4, PTPRS, QPCT, QRFPR, RAB38, RAB6B, RADIL, RALGAPA1, RASGEF1C, RASGRF2, RBMS3, RBP7, RCAN1, RCAN2, RERGL, RFTN2, RFX2, RGMA, RGMB, RGS20, RGS22, RGS3, RGS5, RGS6, RHCG, RHOJ, RILPL2, RIMKLB, RNASE10, RNF150, RNF180, ROPN1L, ROR2, RORB, RSPO3, RUNDC3B, RXFP2, RXRG, RYR2, S1PR2, SAMD14, SCARA3, SCG3, SCGB3A2, SCN4A, SCN7A, SCUBE1, SDCCAG8, SDK1, SDR16C5, SEL1L3, SELP, SEMA3A, SEMA3C, SEMA3E, SEMA4F, SEMA5A, SEPTIN14, SERPINB11, SERPINB8, SERTAD4, SERTM1, SESN1, SFRP1, SFRP2, SFRP4, SGCA, SGCD, SGCE, SGK2, SH3BP5, SH3GL2, SH3GL3, SH3PXD2A, SH3RF2, SH3RF3, SHCBP1L, SHISA2, SHISA3, SHOX2, SI, SIK2, SIM1, SIX2, SIX6, SLC12A2, SLC16A10, SLC16A14, SLC16A7, SLC18A2, SLC1A3, SLC1A5, SLC22A15, SLC22A16, SLC22A3, SLC25A24, SLC25A36, SLC26A7, SLC27A6, SLC29A2, SLC2A12, SLC2A5, SLC35F1, SLC35F2, SLC36A2, SLC36A3, SLC5A12, SLC60A1, SLC6A1, SLC6A15, SLC6A17, SLC6A4, SLC9A5, SLCO4C1, SLCO6A1, SLIT3, SLITRK6, SLPI, SMAD9, SMARCD3, SMIM2, SMPDL3A, SNAI2, SNCA, SNCAIP, SNPH, SNRK, SOBP, SORL1, SOX11, SOX8, SPAG11B, SPATA18, SPATA6, SPESP1, SPMIP6, SPOCK1, SPON1, SPRY1, SPRY2, SPSB1, SPSB4, SRD5A2, SSPN, ST6GALNAC3, ST8SIA4, STARD6, STEAP1, STK32A, STK33, STK39, STMN2, STMN4, STUM, SULT1B1, SULT2B1, SVEP1, SVOPL, SWAP70, SYN2, SYNPO2, SYNPR, TAC1, TACC2, TACR1, TAFA4, TANC2, TBC1D19, TBC1D9, TBX18, TBX5, TCF23, TCF4, TESMIN, TEX26, TFCP2L1, TFPI, TGFB2, TGFBR1, TGFBR3, THBS2, THBS4, THSD1, THSD7B, TIAM2, TINAGL1, TLCD3A, TLL1, TLN2, TMEM117, TMEM150C, TMEM182, TMEM200C, TMEM215, TMEM232, TMEM236, TMEM237, TMEM244, TMEM247, TMEM266, TMEM45A, TMEM65, TMEM92, TMOD2, TMPRSS15, TNC, TNFAIP6, TNFRSF11A, TNFSF15, TNFSF9, TNN, TNR, TNS1, TNS4, TPBG, TPH2, TPRG1, TRABD2B, TRHR, TRIM72, TRPC3, TRPC6, TSHR, TSPAN12, TSPAN18, TTC29, TTLL7, TUSC3, TXLNB, TYR, UGGT2, UNC79, USP43, USP53, UTRN, VANGL2, VAT1L, VAX2, VCAN, VGLL2, VIM, VIPR2, VIT, VLDLR, VSTM4, VWA5A, VWF, WDR93, WHRN, WNT3, WNT5B, WNT8B, WTIP, XKR4, XYLT1, ZC2HC1B, ZDBF2, ZEB1, ZFP82, ZFTA, ZIC1, ZIC4, ZNF287, ZNF366, ZNF385D, ZNF423, ZNF436, ZNF462, ZNF521, ZNF536, ZNF550, ZPBP, ZSCAN23, ZSWIM2
Column: 12864_2021_8123_MOESM4_ESM.xlsx-hyper_down_liver-Gene_name
Caption: (792 genes) and downregulated (1032 genes) in liver, for a total of 3183 genes (**Additional file: File S2**)  File S2. Differentially methylated as well as expressed gene list for backfat and liver

Paper: PMC8573883
